Paper: PMC10622879
Source: Rummagene, which extracts columns of genes from supplementary tables. Genes are given as human symbols even where the study used another organism, and not in the table's order.

Column: mmc1.docx-1-NCBI_Sequence
Caption: Multimedia component 1
Genes (47): ACO1 ACO2 ACSL1 ATF4 ATF6 CS DDIT3 DGAT2 DIO1 DIO2 DIO3 EIF2AK3 ERN1 FH GBE1 GPX1 GPX2 GPX3 GPX4 HSPA5 IDH1 IDH2 MDH1 MDH2 MGLL MSRB1 OGDH PYGL SDHA SELENOF SELENOH SELENOI SELENOK SELENOM SELENON SELENOO SELENOP SELENOS SELENOT SELENOW SEPHS2 SUCLA2 SUCLG1 TXNRD1 TXNRD2 TXNRD3 XBP1

Column: mmc1.docx-2-Antibody
Caption: Multimedia component 1
Genes (9): CLPX GPX1 GPX4 HSPA1A HSPA5 HSPD1 SELENOS SIRT3 XBP1
